Paper: PMC7000339
Gene lists read by software from the paper's tables and supplementary files (Rummagene). Names were converted to human gene symbols, whatever the organism studied; row order is not kept.

Column: main.nxml--Target
Caption: hoping to provide future directions for the development of new treatment for HCC patients (**Table 1**)  Preclinical practices of drugs in combination with sorafenib in HCCHIF-1αHIF-2αADRB2COX2AKTSTAT3ARSCD1CXCR4TAMsTANsCPT1G6PPFKFB3PKM2PDKHK2AMPKGLS1c-MycACC1NRF2MT1GTKTFolateTXNRD1FGFR4-HDACKRAS
Genes (18): ADRB2 AKT1 AR CXCR4 FGFR4 GLS HDAC9 HK2 KRAS MT-CO2 MT1G MYC PFKFB3 PKM SCD STAT3 TKT TXNRD1
